Paper: PMC3826759
Gene lists read by software from the paper's tables and supplementary files (Rummagene). Names were converted to human gene symbols, whatever the organism studied; row order is not kept.

Column: pone.0074380.s002.xlsx-R_2012_06_19_15_20_32_user_T01--Gene
Caption: mutations that were verified using amplicon-based sequencing on the Ion Torrent platform (Table 7, **Table S2**)  A mutation file containing somatic mutations for the COLO-829 data set. (XLSX)  Click here for additional data file
Genes (56): MGAT4A, TNC, PTCH2, ZNF317, ZNF251, SLC22A8, SMG5, MAP1A, AKAP13, TRPV6, GRM5, HLTF, RUSC1, STAU1, ADORA1, PARP11, LGSN, ACBD5, SERPINA2, KIF6, TRO, FLRT3, ZDBF2, MBOAT1, MYH13, CLCC1, OGT, MYO18A, KLHL10, FZD7, LZTR1, TTN, RFPL4A, SCN2A, ATP6V0A2, CNTRL, AP1M2, BMP7, SLC25A21, COL7A1, CCDC150, CNGB3, MYEF2, CTH, C6, TENT5C, PAPPA, DSCAML1, ZNF256, WDR48, HSP90AA1, GP1BA, UGT3A2, NOVA1, OR52A1, ABHD3
